Paper: PMC6920169
Gene lists read by software from the paper's tables and supplementary files (Rummagene). Names were converted to human gene symbols, whatever the organism studied; row order is not kept.

Column: 41598_2019_55843_MOESM2_ESM.xlsx-Table_S9-Unnamed_5
Caption: Nanopore sequencing results were analyzed according to the pipeline described in Supplementary Fig. **S1**  Supplementary Table S1-S11
Genes (21): CCBE1, CEP350, CUBN, DMD, DTX2, FAM89A, GOLM1, HOOK3, INTS6L, LRP1B, LRRFIP1, LYST, MYH8, NDNF, OPCML, PCLO, RGS7BP, SLC39A11, TRIM2, WWOX, ZBTB5
